Paper: PMC9552803
Source: Rummagene, which extracts columns of genes from supplementary tables. Genes are given as human symbols even where the study used another organism, and not in the table's order.

Column: Data_Sheet_2.XLSX-up-regulated-DEGs
Caption: Click here for additional data file
Genes (614): ABHD2 ABTB1 ACAD8 ACAP2 ACER3 ACOX1 ACP3 ACSL1 ACTN1 ACTN4 ACTR1A ACTR2 ACVR1B ADAM17 ADGRE2 ADGRE3 ADGRE5 ADGRG3 AFG2B AFMID AGO3 AGO4 AGTPBP1 AKAP13 AKAP9 ALDOA ALOX5 ALPL ANKRD13A ANKRD28 ANKRD34B ANKRD50 ANO10 ANPEP ANXA1 AOAH AP3S2 APBB1IP APC APH1B APLP2 APMAP AQP9 ARB2A ARCN1 ARFIP1 ARG1 ARHGAP15 ARHGAP19 ARHGAP25 ARHGAP26 ARHGDIB ARID4A ARID4B ARL3 ARL5A ARMH2 ARPC2 ARPC5 ARSG ASAH1 ASNSD1 ASPH ATL3 ATP11B ATP2A2 ATP2B4 ATP6V1B2 ATP6V1C1 ATRX ATXN1 AVL9 B3GNT2 B4GALT5 BASP1 BAZ1A BCAP31 BCAS3 BCL6 BHLHE40 BMX BTBD10 BTBD9 C21orf140 C3AR1 C5AR1 C9orf72 CAMKK1 CAP1 CAPZB CARD6 CASP2 CASP3 CASP8 CCDC126 CCDC149 CCDC186 CCL3 CCL4L2 CCND3 CD14 CD244 CD47 CD55 CD58 CD63 CD93 CDC42EP3 CDC42SE1 CDC73 CDK19 CDKL5 CEMIP2 CEP192 CEP78 CERT1 CFAP184 CFAP45 CFLAR CHD4 CHMP3 CHST11 CIRSR CLASP1 CLEC12A CLEC12B CLEC4D CLIP1 CLIP4 CLP1 CMKLR1 CNN2 CNOT4 COPB2 CORO1A CORO1C CPD CPNE3 CR1 CR1L CRIPT CRISPLD2 CSGALNACT2 CSNK1D CST7 CTNNA1 CWC22 CX3CR1 CYB5R4 CYBC1 CYP4F2 CYP4F3 CYRIA CYRIB DDX59 DGAT2 DGLUCY DHCR24 DHRS7 DNAJC13 DNAJC3 DOCK11 DOCK2 DPF2 DTHD1 DYSF ECE1 EGLN1 ELAPOR1 ELF2 ELMO1 ELMO2 ELOVL4 ENPP5 ENTPD1 EPS15 EPS15L1 ERGIC1 ERI1 ERLIN1 ERN1 ERP44 EXOC1 EXOC6 F5 FAR1 FBXL13 FBXL5 FBXO38 FCRL6 FGFBP2 FGR FKBP5 FLOT1 FOLR3 FOXN2 FPR1 FPR2 FSHR G6PD GAS7 GBE1 GCA GFOD1 GK5 GLB1 GLIPR1 GLIPR2 GLT1D1 GLYR1 GMCL1 GMFB GNAI2 GNAQ GOLGB1 GOLIM4 GPATCH8 GPCPD1 GPR141 GPR160 GPR65 GRAMD1A GRAMD1C GRN GSTM1 GSTM4 GZMB GZMH HCK HCLS1 HEATR5A HERC4 HGSNAT HIBCH HIF1A HIPK3 HNRNPH2 HOOK3 HRH2 HSD17B11 HSDL2 HSPA1A HSPBAP1 HYCC2 ICA1 ICAM3 IDH1 IDI1 IFNAR1 IFRD1 IGFBP7 IKBKB IL12RB1 IL18R1 IL18RAP IL1R2 IQGAP1 IQGAP2 IRAK3 IRAK4 IRS2 IST1 ITGAL ITGAX IVNS1ABP JADE1 JPT1 KAT6A KAT7 KCNE1 KCNJ15 KCTD10 KDM4D KIAA0753 KIF1B KIF27 KIF5B KIN KIR2DS5 KLHL2 KLHL8 KLRC3 KLRD1 KMT5B KPNA1 KRAS KREMEN1 LCP1 LDHA LGR6 LILRA1 LILRB2 LINGO4 LIPN LPCAT1 LPCAT3 LRRFIP1 LRRK2 LSP1 LY75-CD302 MACIR MAN1A1 MANSC1 MAP2K4 MAP3K2 MAP3K20 MAPK1 MAPK14 MBOAT1 MCEMP1 MCTP2 ME2 MEF2A MFN2 MFSD1 MGAM MICU1 MICU2 MIER1 MKNK1 MLF2 MMP8 MMP9 MOB3A MOSPD2 MSN MSRA MTARC1 MXD1 MYD88 MYH9 MYO1F NABP1 NBN NCF2 NCKAP1L NCOA1 NDEL1 NECTIN2 NEMF NFAT5 NFIL3 NIBAN1 NKG7 NLRC4 NOMO2 NOTCH2 NQO2 NRDC NSUN7 NT5C2 NUMB NXPE3 ODF2L OLFM1 OR13J1 OS9 OSBPL2 OSBPL8 OSTF1 OXSR1 P2RX1 P2RY13 P4HA1 PACSIN2 PADI2 PALLD PAPOLA PARP4 PARP8 PCNX1 PCYT1A PDCD6IP PDGFD PDK3 PDZD8 PFKFB2 PFKFB3 PGAM1 PGD PGLYRP4 PHF12 PHF20 PHF3 PHLDB2 PHTF1 PITPNB PJA2 PLA2G4A PLAUR PLBD1 PLCG2 PLEK PLXDC2 PLXNC1 POFUT3 PPP1R12A PPP1R12B PPP2CA PPP2R2B PPP2R5A PPP3CA PPP4R1 PPT1 PRDM1 PRF1 PRKAA1 PRKAR1A PRKDC PROK2 PTEN PTGDR PTPN12 PTPN22 PTPN6 PTPRJ PTS PTTG2 PXK PYGL QPCT QSOX1 QTMAN RAB19 RAB21 RAB27A RAB2A RAB31 RAB7A RAF1 RALB RALGAPA2 RAP1A RAPGEF2 RB1 RB1CC1 RBL2 RBM12 RBM47 RBM5 RBPJ RCHY1 RELL1 RESF1 RGS18 RGS9 RHOA RIC1 RIT1 RLF RNASE1 RNF103-CHMP3 RNF144B RNF149 RNF167 RNF24 RNPEP ROCK1 RP2 RPS6KA1 RPS6KA5 RTF2 RTN3 RTN4 RUBCNL S100P SCPEP1 SDCBP SELPLG SEMA4A SEPTIN8 SERPINA1 SERPINB1 SIGLEC10 SIRPB1 SIRPD SLA SLC11A1 SLC15A4 SLC16A4 SLC25A40 SLC2A14 SLC2A3 SLC35A1 SLC35F5 SLC37A3 SLC49A4 SLC6A6 SLC9A8 SLC9D1 SLCO1C1 SLCO2B1 SLCO4C1 SLFN13 SLMAP SMAP2 SMARCA5 SMURF2 SNX16 SNX27 SNX6 SORD SOS2 SPAG9 SPART SPAST SPATA6 SPOPL SPTLC2 SRP54 SRPK1 ST3GAL4 ST6GALNAC3 ST8SIA4 STAG1 STAM2 STAT5B STAT6 STEAP4 STK10 STRADA STRN STXBP3 SULT1B1 SUPT20H SVIL SYNE1 SYNE2 SYTL3 TAGLN2 TAOK3 TASOR TASOR2 TBC1D14 TBK1 TBXAS1 TDP2 TGFBR3 THOC5 TIAM2 TK2 TLE4 TLR8 TM9SF2 TM9SF3 TMCC3 TMEM176B TMEM45B TMLHE TMOD3 TMX4 TNFRSF9 TNFSF14 TNKS TNPO3 TOP2B TOPBP1 TPM3 TPPP2 TPR TRAPPC8 TREM1 TREML2 TRIOBP TRIQK TRPM6 TVP23C TXNDC12 TXNIP TXNRD1 UBA1 UBL3 UBLCP1 UBN1 UBR2 UBR5 UBXN2B USO1 USP34 USP38 VAMP3 VCP VIM VMP1 VPREB1 VPS45 VPS8 WAS WASHC4 WASHC5 WDFY3 WDR35 XAGE2 XPO6 XRCC4 XRCC5 YIPF4 ZBTB47 ZBTB7B ZDHHC13 ZEB1 ZFC3H1 ZFY ZFYVE16 ZNF106 ZNF148 ZNF207 ZNF281 ZNF33A ZNF33B ZNF587 ZNF595 ZNF75D ZWILCH

Column: Data_Sheet_2.XLSX-up-regulated-Modules
Caption: Click here for additional data file
Genes (811): ABCC5 ABHD3 ABHD4 ABHD5 ABTB1 ACOX1 ACP3 ACSL1 ACSL4 ACSS2 ACTN1 ACVR1B ADAM17 ADAR ADGRE2 ADGRE3 ADGRE5 ADGRG3 ADNP2 AFG2B AGO4 AGTPBP1 AGTRAP AHCTF1 AKAP10 ALDH2 ALOX5 ALOX5AP ALPK1 ALPL AMACR AMD1 AMN1 AMPD2 ANKRD12 ANKRD13A ANKRD28 ANO10 ANPEP ANXA3 AOAH AP3S1 APAF1 APH1B APLP2 APMAP APOBEC3B APOBEC3C APOBR APOL2 AQP9 ARFIP1 ARG1 ARHGAP19 ARHGAP26 ARHGAP9 ARID4A ARK2N ARL11 ARMC2 ARMH2 ARPC1B ARRDC4 ARSG ASAH1 ASPH ATG2A ATG7 ATP2B4 ATP6V0B ATP6V1B2 ATP6V1C1 ATP6V1D ATXN1 AVL9 B3GNT5 B3GNT8 B4GALT5 BASP1 BAZ2B BBIP1 BCAS3 BCL2A1 BCL6 BEST1 BIN3 BLZF1 BMX BOD1L1 BRCA1 BST1 BTBD10 BUD31 C16orf54 C18orf32 C1RL C3orf62 C5AR1 C5AR2 C7orf25 CACNA2D4 CALCOCO1 CAMK1D CAMKK1 CAMKK2 CAPZA2 CARD6 CASP4 CASS4 CCDC125 CCNJL CCPG1 CD14 CD55 CD58 CD93 CDA CDC42EP3 CDH23 CDK19 CDK7 CDKL5 CEACAM3 CEBPD CEMIP2 CEP19 CEP43 CFAP45 CFLAR CHIC2 CHMP2A CHMP3 CHST15 CHSY1 CIRSR CKAP4 CKLF-CMTM1 CLEC12A CLEC12B CLEC4D CLEC4E CLTC CMTM2 CMTM6 CNEP1R1 CNOT7 CNTNAP3 CNTNAP3B COL9A3 COP1 CPD CPQ CPSF7 CR1 CR1L CREB5 CRISP3 CRISPLD2 CSAD CSF2RA CSGALNACT1 CSGALNACT2 CSNK1D CTBS CTSC CWC25 CXCL16 CXCR1 CXCR2 CYB5R4 CYBC1 CYP27A1 CYP4F2 CYP4F3 CYRIA CYRIB CYSTM1 CYTH1 CYTH4 CYTIP DAAM2 DAPK2 DDX3X DDX59 DENND3 DENND5A DERL2 DGAT2 DGLUCY DHRS13 DLEC1 DMXL2 DNAAF11 DNAJB5 DNAJB6 DNAJC3 DNTTIP1 DOCK4 DOCK5 DOK3 DPY19L3 DPYD DRAM1 DUSP1 DYSF E2F3 EAPP EBLN2 ECE1 ECHDC3 EEPD1 EFHC1 EFHC2 EGLN1 ELAPOR1 ELF2 ELF4 ELMO1 ELMO2 ENTPD1 EPB41L5 EPHB1 EPS15 EPS15L1 ERGIC1 ERLIN1 ERN1 ERV3-1 ETS2 EXOC1 F11R F2RL1 F5 FAM53C FAR1 FAR2 FBXL13 FBXL20 FBXL5 FBXO33 FBXO38 FCER1G FCGR3A FCGR3B FCGRT FCHO2 FFAR2 FGD4 FGR FHIP2A FKBP5 FLOT1 FLOT2 FLT3 FNIP1 FPR1 FPR2 FRY FUT7 FUZ G6PD GAB2 GABARAPL1 GALNT14 GAS7 GBA1 GBE1 GCA GK GKAP1 GLT1D1 GMFG GMIP GNAQ GNG10 GNG2 GOLGB1 GPAT3 GPCPD1 GPR141 GPR160 GPX3 GRAMD1A GRAMD1C GRN GTF2B GTPBP1 H3C13 H4C14 H4C15 HAL HAUS4 HBP1 HCK HCLS1 HEATR5A HEBP2 HERC3 HERC4 HIPK3 HIVEP1 HK3 HLA-A HLA-E HMGB2 HNRNPH2 HRH2 HSDL2 HSPA1A HSPA6 HSPBAP1 HYCC2 ICAM3 IFNAR1 IFNGR1 IFNK IFRD1 IGF1R IGF2R IL10RB IL13RA1 IL17RA IL18R1 IL1B IL1R1 IL1R2 IL1RAP IL1RN IL6R IMPA2 IMPDH1 ING3 INKA2 IQGAP1 IQSEC1 IRAK3 IRF1 IRF2 IRF2BPL IRS2 ISY1 ITGA5 ITGAX ITGB2 ITPK1 ITSN2 IVNS1ABP JADE1 JAK1 JMJD1C JPT1 JUNB KAT6A KAT8 KATNBL1 KATNIP KBTBD2 KBTBD7 KCNE1 KCNE3 KCNJ15 KCNJ2 KDM3A KDM4B KDM5B KIAA0232 KIAA0753 KIAA0825 KIF1B KIF27 KLF5 KLHL2 KLHL21 KLHL8 KRT23 LAMTOR3 LBR LCP1 LILRA1 LILRA5 LILRA6 LILRB2 LILRB3 LIMK2 LIN7A LIPN LITAF LONRF1 LPCAT3 LPGAT1 LRFN1 LRG1 LRRC25 LRRFIP1 LRRK2 LSMEM1 LTB4R LXN LY75-CD302 LY96 LYST LYVE1 MACIR MAK MAN1A1 MAN2A2 MANSC1 MAP2K4 MAPK14 MARK2 MAST3 MBOAT7 MBP MCEMP1 MCM9 MCTP1 MCTP2 MCU MDM2 MED31 MEFV MEGF9 MGAM MGAM2 MGST2 MICU1 MINDY1 MKNK1 MLF2 MME MMP25 MMP9 MOB3A MOSPD2 MPP7 MPZL1 MSL1 MSRA MSRB1 MSRB2 MTARC1 MTHFS MTM1 MTMR3 MTX1 MUL1 MVP MXD1 MYADM MYD88 MYH9 NABP1 NADK NAMPT NBN NCF1 NCF2 NDEL1 NDUFB1 NDUFB3 NEDD9 NEK11 NFAM1 NFIL3 NFKBIA NFYC NIBAN1 NIN NLRC4 NLRP1 NLRP12 NME8 NMI NMNAT1 NOTCH2 NOTCH2NLA NPEPPS NPL NPTN NQO2 NRBF2 NRDC NSUN7 NT5C2 NUAK2 NUDT5 NUMB NUP50 OAZ2 OGA ORAI2 ORM1 ORM2 OS9 OSBPL8 OSBPL9 OSGIN2 P2RX1 P2RY13 PACSIN2 PADI2 PADI4 PCNX1 PDK3 PDZD8 PELI2 PFKFB2 PFKFB3 PFKFB4 PGD PGK1 PGLYRP1 PGS1 PHAF1 PHC2 PHF12 PIGB PIGX PILRA PISD PJA2 PLAUR PLBD1 PLCG2 PLEKHG3 PLPPR2 PLXDC2 PLXNA2 PLXNC1 PNPLA1 POLD3 POR PPIF PPM1F PPP1R12B PPP1R3B PPP3CA PPP4R1 PPT1 PREX1 PRKAR1A PRKDC PROK2 PSD4 PSENEN PTAFR PTGS2 PTPN12 PTPN6 PTPRE PTPRJ PTS PTTG2 PUS10 PXN PYCARD PYGL QPCT QSOX1 RAB11FIP1 RAB11FIP4 RAB21 RAB31 RAB36 RAB3D RAC2 RAF1 RALB RALGAPA2 RAP1A RAPGEF2 RASGRP4 RASSF3 RBM47 RBM5 RBPJ RELL1 REPS2 RESF1 RFX2 RGS18 RGS2 RHOA RICTOR RILPL2 RIT1 RMI1 RNASEL RNF103-CHMP3 RNF122 RNF141 RNF144B RNF149 RNF24 RNPEP ROPN1L RP2 RPGR RPS6KA1 RPS6KA5 RSPH14 RTF2 RTN3 RUBCNL S100A12 S100A8 S100A9 SAMTOR SAT1 SBNO2 SCAP SCLT1 SCN9A SEC14L1 SEC61A2 SECTM1 SEMA3C SEMA4A SERPINA1 SERPINB1 SFXN5 SGK1 SH2B2 SH3GLB1 SIPA1L1 SIPA1L2 SIRPB1 SIRPB2 SIRPD SKAP2 SLA SLC11A1 SLC15A4 SLC16A3 SLC19A1 SLC22A15 SLC24A4 SLC26A8 SLC2A14 SLC2A3 SLC31A2 SLC35E3 SLC36A1 SLC37A3 SLC43A2 SLC44A2 SLC45A4 SLC49A4 SLC71A2 SLC7A7 SLC8A1 SLC9A8 SLC9D1 SLMAP SLU7 SMAP2 SNX10 SNX11 SNX13 SNX16 SNX27 SOD2 SORL1 SORT1 SOS2 SPAG9 SPAST SPATA1 SPATA6 SPI1 SPOPL SPRY3 SPTLC2 SRP54 SRPK1 SSH2 ST20-MTHFS ST3GAL4 ST3GAL6 ST6GALNAC2 ST6GALNAC3 STAG2 STAM2 STAT5B STAT6 STEAP4 STK3 STX10 STX11 STX3 STXBP3 STXBP5 SULT1B1 SUPT20H SUSD6 SVIL SYF2 SYNJ1 TACC3 TAF7 TAGLN2 TBC1D1 TBC1D14 TBC1D15 TBK1 TBL1X TBX15 TBXAS1 TCAIM TDP2 THAP5 THEMIS2 THOC5 TIAM2 TIMP1 TIPARP TLE4 TLR1 TLR2 TLR4 TLR5 TLR6 TLR8 TM6SF1 TMCC1 TMCC3 TMEM140 TMEM216 TMEM234 TMEM38A TMEM45B TMEM71 TMEM91 TMX4 TNFRSF10C TNFRSF9 TNFSF14 TP53INP1 TPCN2 TPK1 TPST1 TRANK1 TRAPPC2 TREM1 TREML2 TRIM24 TRIM38 TRIOBP TRIQK TRMO TRPM6 TSC22D3 TSNAX TSPAN14 TSPAN16 TSPAN2 TUBA1A TUBA1C TUBA4A TXN TXNDC12 UBA1 UBE2W UBN1 UBR2 UBR5 UBXN2B UGP2 UIMC1 UPF1 USP4 VCPKMT VIM VMP1 VNN1 VNN2 VPS37C VPS39 VPS8 VSIR WAS WDFY3 WDR48 WLS WSB1 XPO6 XRCC4 XRN1 YARS1 YIPF4 YTHDC1 ZBTB18 ZBTB34 ZBTB7B ZEB1 ZFP36 ZFYVE16 ZNF106 ZNF20 ZNF200 ZNF267 ZNF281 ZNF33A ZNF33B ZNF430 ZNF438 ZNF486 ZNF587 ZNF763 ZNF776 ZZEF1

Column: Data_Sheet_2.XLSX-up-regulated-Common_genes
Caption: Click here for additional data file
Genes (324): ABTB1 ACOX1 ACP3 ACSL1 ACTN1 ACVR1B ADAM17 ADGRE2 ADGRE3 ADGRE5 ADGRG3 AFG2B AGO4 AGTPBP1 ALOX5 ALPL ANKRD13A ANKRD28 ANO10 ANPEP AOAH APH1B APLP2 APMAP AQP9 ARFIP1 ARG1 ARHGAP19 ARHGAP26 ARID4A ARMH2 ARSG ASAH1 ASPH ATP2B4 ATP6V1B2 ATP6V1C1 ATXN1 AVL9 B4GALT5 BASP1 BCAS3 BCL6 BMX BTBD10 C5AR1 CAMKK1 CARD6 CD14 CD55 CD58 CD93 CDC42EP3 CDK19 CDKL5 CEMIP2 CFAP45 CFLAR CHMP3 CIRSR CLEC12A CLEC12B CLEC4D CPD CR1 CR1L CRISPLD2 CSGALNACT2 CSNK1D CYB5R4 CYBC1 CYP4F2 CYP4F3 CYRIA CYRIB DDX59 DGAT2 DGLUCY DNAJC3 DYSF ECE1 EGLN1 ELAPOR1 ELF2 ELMO1 ELMO2 ENTPD1 EPS15 EPS15L1 ERGIC1 ERLIN1 ERN1 EXOC1 F5 FAR1 FBXL13 FBXL5 FBXO38 FGR FKBP5 FLOT1 FPR1 FPR2 G6PD GAS7 GBE1 GCA GLT1D1 GNAQ GOLGB1 GPCPD1 GPR141 GPR160 GRAMD1A GRAMD1C GRN HCK HCLS1 HEATR5A HERC4 HIPK3 HNRNPH2 HRH2 HSDL2 HSPA1A HSPBAP1 HYCC2 ICAM3 IFNAR1 IFRD1 IL18R1 IL1R2 IQGAP1 IRAK3 IRS2 ITGAX IVNS1ABP JADE1 JPT1 KAT6A KCNE1 KCNJ15 KIAA0753 KIF1B KIF27 KLHL2 KLHL8 LCP1 LILRA1 LILRB2 LIPN LPCAT3 LRRFIP1 LRRK2 LY75-CD302 MACIR MAN1A1 MANSC1 MAP2K4 MAPK14 MCEMP1 MCTP2 MGAM MICU1 MKNK1 MLF2 MMP9 MOB3A MOSPD2 MSRA MTARC1 MXD1 MYD88 MYH9 NABP1 NBN NCF2 NDEL1 NFIL3 NIBAN1 NLRC4 NOTCH2 NQO2 NRDC NSUN7 NT5C2 NUMB OS9 OSBPL8 P2RX1 P2RY13 PACSIN2 PADI2 PCNX1 PDK3 PDZD8 PFKFB2 PFKFB3 PGD PHF12 PJA2 PLAUR PLBD1 PLCG2 PLXDC2 PLXNC1 PPP1R12B PPP3CA PPP4R1 PPT1 PRKAR1A PRKDC PROK2 PTPN12 PTPN6 PTPRJ PTS PTTG2 PYGL QPCT QSOX1 RAB21 RAB31 RAF1 RALB RALGAPA2 RAP1A RAPGEF2 RBM47 RBM5 RBPJ RELL1 RESF1 RGS18 RHOA RIT1 RNF103-CHMP3 RNF144B RNF149 RNF24 RNPEP RP2 RPS6KA1 RPS6KA5 RTF2 RTN3 RUBCNL SEMA4A SERPINA1 SERPINB1 SIRPB1 SIRPD SLA SLC11A1 SLC15A4 SLC2A14 SLC2A3 SLC37A3 SLC49A4 SLC9A8 SLC9D1 SLMAP SMAP2 SNX16 SNX27 SOS2 SPAG9 SPAST SPATA6 SPOPL SPTLC2 SRP54 SRPK1 ST3GAL4 ST6GALNAC3 STAM2 STAT5B STAT6 STEAP4 STXBP3 SULT1B1 SUPT20H SVIL TAGLN2 TBC1D14 TBK1 TBXAS1 TDP2 THOC5 TIAM2 TLE4 TLR8 TMCC3 TMEM45B TMX4 TNFRSF9 TNFSF14 TREM1 TREML2 TRIOBP TRIQK TRPM6 TXNDC12 UBA1 UBN1 UBR2 UBR5 UBXN2B VIM VMP1 VPS8 WAS WDFY3 XPO6 XRCC4 YIPF4 ZBTB7B ZEB1 ZFYVE16 ZNF106 ZNF281 ZNF33A ZNF33B ZNF587

Column: Data_Sheet_2.XLSX-down-regulated-DEGs
Caption: Click here for additional data file
Genes (156): ABLIM1 ADH7 AKAP6 AKR1E2 ALAD ANKRD31 AQP11 ARMH4 ASAP2 ATP1B2 AXIN2 BACH2 BCL11A BEX2 BLMH BOLA3 C12orf57 C1QTNF7 C1QTNF9B C3orf18 C5 CAMK4 CARMIL1 CATSPER2 CAV2 CBR1 CBR3 CCL2 CCR7 CD8A CD8B CDKL2 CERS3 CFAP263 CGA CHD5 CLDN1 COCH CST1 CXCR5 DEFB130A DIXDC1 DNAJB13 DPPA3 DSC1 DYNLT5 DYRK4 EEIG1 ENTR1 EPM2A FAM241A FBXL16 FKBP4 FKBP6 FLACC1 FZD9 GARIN3 GPX4 GRID2IP GSC GSTM3 H3C6 H4C13 HLA-DOA HLA-DPA1 HMMR HSBP1L1 HTRA1 ID3 IFI27 IFT46 IRS4 IZUMO1 JAM2 KCND2 LAMC1 LEF1 LRRN3 MAGEC3 MAL MAPK15 MMP16 MORN5 MPZ MRO MYO1B NELL2 NEXMIF NOG NOS3 NPAS2 NRIP3 NRP2 NSG1 NT5E NUP62CL OR2L8 OR7A10 OR8B3 PKIG PLAG1 PLCL1 PLCXD3 PLXNA4 POLE2 POU3F4 PPDPFL PPIL6 PPP1R17 PRDM11 PRM2 PSG3 PSMG4 PTK6 PTPRO PXMP4 QSOX2 RAB15 RAP1GAP RCAN3 RGCC RNLS RPGRIP1 RPL13 RPL29 RPL37 RPLP2 RPS5 RYR3 SACK1B SAMD5 SCIN SHISAL2A SLC16A10 SLC18B1 SPRY1 SPTSSB STMN1 SUSD4 TAS2R8 TCEAL1 TCF3 TCF7 TCL1A THAP2 TMEM123 TMOD2 TOP1MT TRABD2A UBASH3A UBQLNL UNC80 VSTM2A ZIC4 ZNF667 ZSWIM2

Column: Data_Sheet_2.XLSX-down-regulated-Modules
Caption: Click here for additional data file
Genes (40): ADGRL2 AIDA ALG9 ANO6 AOC2 BLMH BTG2 CDC45 CFAP263 CISH COX8A CSTA DICER1 DNAJC28 EPHB4 FAM9A FNBP1L GLOD4 H1-6 H2BC21 H4C13 IKZF2 IL15RA KLF8 LATS1 MAP4K5 MAP7D3 MECOM MORN5 MRTO4 NOP10 NTAN1 PA2G4 PELI1 PIP4P2 PRDM11 PRMT2IP R3HDM1 SLC18B1 TMEM245

Column: Data_Sheet_2.XLSX-down-regulated-Common_genes
Caption: Click here for additional data file
Genes (6): BLMH CFAP263 H4C13 MORN5 PRDM11 SLC18B1

Column: Data_Sheet_1.XLSX-log2FC_0_3_P_0_05-SYMBOL
Caption: Click here for additional data file
Genes (770): ABHD2 ABLIM1 ABTB1 ACAD8 ACAP2 ACER3 ACOX1 ACP3 ACSL1 ACTN1 ACTN4 ACTR1A ACTR2 ACVR1B ADAM17 ADGRE2 ADGRE3 ADGRE5 ADGRG3 ADH7 AFG2B AFMID AGO3 AGO4 AGTPBP1 AKAP13 AKAP6 AKAP9 AKR1E2 ALAD ALDOA ALOX5 ALPL ANKRD13A ANKRD28 ANKRD31 ANKRD34B ANKRD50 ANO10 ANPEP ANXA1 AOAH AP3S2 APBB1IP APC APH1B APLP2 APMAP AQP11 AQP9 ARB2A ARCN1 ARFIP1 ARG1 ARHGAP15 ARHGAP19 ARHGAP25 ARHGAP26 ARHGDIB ARID4A ARID4B ARL3 ARL5A ARMH2 ARMH4 ARPC2 ARPC5 ARSG ASAH1 ASAP2 ASNSD1 ASPH ATL3 ATP11B ATP1B2 ATP2A2 ATP2B4 ATP6V1B2 ATP6V1C1 ATRX ATXN1 AVL9 AXIN2 B3GNT2 B4GALT5 BACH2 BASP1 BAZ1A BCAP31 BCAS3 BCL11A BCL6 BEX2 BHLHE40 BLMH BMX BOLA3 BTBD10 BTBD9 C12orf57 C1QTNF7 C1QTNF9B C21orf140 C3AR1 C3orf18 C5 C5AR1 C9orf72 CAMK4 CAMKK1 CAP1 CAPZB CARD6 CARMIL1 CASP2 CASP3 CASP8 CATSPER2 CAV2 CBR1 CBR3 CCDC126 CCDC149 CCDC186 CCL2 CCL3 CCL4L2 CCND3 CCR7 CD14 CD244 CD47 CD55 CD58 CD63 CD8A CD8B CD93 CDC42EP3 CDC42SE1 CDC73 CDK19 CDKL2 CDKL5 CEMIP2 CEP192 CEP78 CERS3 CERT1 CFAP184 CFAP263 CFAP45 CFLAR CGA CHD4 CHD5 CHMP3 CHST11 CIRSR CLASP1 CLDN1 CLEC12A CLEC12B CLEC4D CLIP1 CLIP4 CLP1 CMKLR1 CNN2 CNOT4 COCH COPB2 CORO1A CORO1C CPD CPNE3 CR1 CR1L CRIPT CRISPLD2 CSGALNACT2 CSNK1D CST1 CST7 CTNNA1 CWC22 CX3CR1 CXCR5 CYB5R4 CYBC1 CYP4F2 CYP4F3 CYRIA CYRIB DDX59 DEFB130A DGAT2 DGLUCY DHCR24 DHRS7 DIXDC1 DNAJB13 DNAJC13 DNAJC3 DOCK11 DOCK2 DPF2 DPPA3 DSC1 DTHD1 DYNLT5 DYRK4 DYSF ECE1 EEIG1 EGLN1 ELAPOR1 ELF2 ELMO1 ELMO2 ELOVL4 ENPP5 ENTPD1 ENTR1 EPM2A EPS15 EPS15L1 ERGIC1 ERI1 ERLIN1 ERN1 ERP44 EXOC1 EXOC6 F5 FAM241A FAR1 FBXL13 FBXL16 FBXL5 FBXO38 FCRL6 FGFBP2 FGR FKBP4 FKBP5 FKBP6 FLACC1 FLOT1 FOLR3 FOXN2 FPR1 FPR2 FSHR FZD9 G6PD GARIN3 GAS7 GBE1 GCA GFOD1 GK5 GLB1 GLIPR1 GLIPR2 GLT1D1 GLYR1 GMCL1 GMFB GNAI2 GNAQ GOLGB1 GOLIM4 GPATCH8 GPCPD1 GPR141 GPR160 GPR65 GPX4 GRAMD1A GRAMD1C GRID2IP GRN GSC GSTM1 GSTM3 GSTM4 GZMB GZMH H3C6 H4C13 HCK HCLS1 HEATR5A HERC4 HGSNAT HIBCH HIF1A HIPK3 HLA-DOA HLA-DPA1 HMMR HNRNPH2 HOOK3 HRH2 HSBP1L1 HSD17B11 HSDL2 HSPA1A HSPBAP1 HTRA1 HYCC2 ICA1 ICAM3 ID3 IDH1 IDI1 IFI27 IFNAR1 IFRD1 IFT46 IGFBP7 IKBKB IL12RB1 IL18R1 IL18RAP IL1R2 IQGAP1 IQGAP2 IRAK3 IRAK4 IRS2 IRS4 IST1 ITGAL ITGAX IVNS1ABP IZUMO1 JADE1 JAM2 JPT1 KAT6A KAT7 KCND2 KCNE1 KCNJ15 KCTD10 KDM4D KIAA0753 KIF1B KIF27 KIF5B KIN KIR2DS5 KLHL2 KLHL8 KLRC3 KLRD1 KMT5B KPNA1 KRAS KREMEN1 LAMC1 LCP1 LDHA LEF1 LGR6 LILRA1 LILRB2 LINGO4 LIPN LPCAT1 LPCAT3 LRRFIP1 LRRK2 LRRN3 LSP1 LY75-CD302 MACIR MAGEC3 MAL MAN1A1 MANSC1 MAP2K4 MAP3K2 MAP3K20 MAPK1 MAPK14 MAPK15 MBOAT1 MCEMP1 MCTP2 ME2 MEF2A MFN2 MFSD1 MGAM MICU1 MICU2 MIER1 MKNK1 MLF2 MMP16 MMP8 MMP9 MOB3A MORN5 MOSPD2 MPZ MRO MSN MSRA MTARC1 MXD1 MYD88 MYH9 MYO1B MYO1F NABP1 NBN NCF2 NCKAP1L NCOA1 NDEL1 NECTIN2 NELL2 NEMF NEXMIF NFAT5 NFIL3 NIBAN1 NKG7 NLRC4 NOG NOMO2 NOS3 NOTCH2 NPAS2 NQO2 NRDC NRIP3 NRP2 NSG1 NSUN7 NT5C2 NT5E NUMB NUP62CL NXPE3 ODF2L OLFM1 OR13J1 OR2L8 OR7A10 OR8B3 OS9 OSBPL2 OSBPL8 OSTF1 OXSR1 P2RX1 P2RY13 P4HA1 PACSIN2 PADI2 PALLD PAPOLA PARP4 PARP8 PCNX1 PCYT1A PDCD6IP PDGFD PDK3 PDZD8 PFKFB2 PFKFB3 PGAM1 PGD PGLYRP4 PHF12 PHF20 PHF3 PHLDB2 PHTF1 PITPNB PJA2 PKIG PLA2G4A PLAG1 PLAUR PLBD1 PLCG2 PLCL1 PLCXD3 PLEK PLXDC2 PLXNA4 PLXNC1 POFUT3 POLE2 POU3F4 PPDPFL PPIL6 PPP1R12A PPP1R12B PPP1R17 PPP2CA PPP2R2B PPP2R5A PPP3CA PPP4R1 PPT1 PRDM1 PRDM11 PRF1 PRKAA1 PRKAR1A PRKDC PRM2 PROK2 PSG3 PSMG4 PTEN PTGDR PTK6 PTPN12 PTPN22 PTPN6 PTPRJ PTPRO PTS PTTG2 PXK PXMP4 PYGL QPCT QSOX1 QSOX2 QTMAN RAB15 RAB19 RAB21 RAB27A RAB2A RAB31 RAB7A RAF1 RALB RALGAPA2 RAP1A RAP1GAP RAPGEF2 RB1 RB1CC1 RBL2 RBM12 RBM47 RBM5 RBPJ RCAN3 RCHY1 RELL1 RESF1 RGCC RGS18 RGS9 RHOA RIC1 RIT1 RLF RNASE1 RNF103-CHMP3 RNF144B RNF149 RNF167 RNF24 RNLS RNPEP ROCK1 RP2 RPGRIP1 RPL13 RPL29 RPL37 RPLP2 RPS5 RPS6KA1 RPS6KA5 RTF2 RTN3 RTN4 RUBCNL RYR3 S100P SACK1B SAMD5 SCIN SCPEP1 SDCBP SELPLG SEMA4A SEPTIN8 SERPINA1 SERPINB1 SHISAL2A SIGLEC10 SIRPB1 SIRPD SLA SLC11A1 SLC15A4 SLC16A10 SLC16A4 SLC18B1 SLC25A40 SLC2A14 SLC2A3 SLC35A1 SLC35F5 SLC37A3 SLC49A4 SLC6A6 SLC9A8 SLC9D1 SLCO1C1 SLCO2B1 SLCO4C1 SLFN13 SLMAP SMAP2 SMARCA5 SMURF2 SNX16 SNX27 SNX6 SORD SOS2 SPAG9 SPART SPAST SPATA6 SPOPL SPRY1 SPTLC2 SPTSSB SRP54 SRPK1 ST3GAL4 ST6GALNAC3 ST8SIA4 STAG1 STAM2 STAT5B STAT6 STEAP4 STK10 STMN1 STRADA STRN STXBP3 SULT1B1 SUPT20H SUSD4 SVIL SYNE1 SYNE2 SYTL3 TAGLN2 TAOK3 TAS2R8 TASOR TASOR2 TBC1D14 TBK1 TBXAS1 TCEAL1 TCF3 TCF7 TCL1A TDP2 TGFBR3 THAP2 THOC5 TIAM2 TK2 TLE4 TLR8 TM9SF2 TM9SF3 TMCC3 TMEM123 TMEM176B TMEM45B TMLHE TMOD2 TMOD3 TMX4 TNFRSF9 TNFSF14 TNKS TNPO3 TOP1MT TOP2B TOPBP1 TPM3 TPPP2 TPR TRABD2A TRAPPC8 TREM1 TREML2 TRIOBP TRIQK TRPM6 TVP23C TXNDC12 TXNIP TXNRD1 UBA1 UBASH3A UBL3 UBLCP1 UBN1 UBQLNL UBR2 UBR5 UBXN2B UNC80 USO1 USP34 USP38 VAMP3 VCP VIM VMP1 VPREB1 VPS45 VPS8 VSTM2A WAS WASHC4 WASHC5 WDFY3 WDR35 XAGE2 XPO6 XRCC4 XRCC5 YIPF4 ZBTB47 ZBTB7B ZDHHC13 ZEB1 ZFC3H1 ZFY ZFYVE16 ZIC4 ZNF106 ZNF148 ZNF207 ZNF281 ZNF33A ZNF33B ZNF587 ZNF595 ZNF667 ZNF75D ZSWIM2 ZWILCH

Column: Data_Sheet_1.XLSX-Common_genes-SYMBOL
Caption: Click here for additional data file
Genes (330): ABTB1 ACOX1 ACP3 ACSL1 ACTN1 ACVR1B ADAM17 ADGRE2 ADGRE3 ADGRE5 ADGRG3 AFG2B AGO4 AGTPBP1 ALOX5 ALPL ANKRD13A ANKRD28 ANO10 ANPEP AOAH APH1B APLP2 APMAP AQP9 ARFIP1 ARG1 ARHGAP19 ARHGAP26 ARID4A ARMH2 ARSG ASAH1 ASPH ATP2B4 ATP6V1B2 ATP6V1C1 ATXN1 AVL9 B4GALT5 BASP1 BCAS3 BCL6 BLMH BMX BTBD10 C5AR1 CAMKK1 CARD6 CD14 CD55 CD58 CD93 CDC42EP3 CDK19 CDKL5 CEMIP2 CFAP263 CFAP45 CFLAR CHMP3 CIRSR CLEC12A CLEC12B CLEC4D CPD CR1 CR1L CRISPLD2 CSGALNACT2 CSNK1D CYB5R4 CYBC1 CYP4F2 CYP4F3 CYRIA CYRIB DDX59 DGAT2 DGLUCY DNAJC3 DYSF ECE1 EGLN1 ELAPOR1 ELF2 ELMO1 ELMO2 ENTPD1 EPS15 EPS15L1 ERGIC1 ERLIN1 ERN1 EXOC1 F5 FAR1 FBXL13 FBXL5 FBXO38 FGR FKBP5 FLOT1 FPR1 FPR2 G6PD GAS7 GBE1 GCA GLT1D1 GNAQ GOLGB1 GPCPD1 GPR141 GPR160 GRAMD1A GRAMD1C GRN H4C13 HCK HCLS1 HEATR5A HERC4 HIPK3 HNRNPH2 HRH2 HSDL2 HSPA1A HSPBAP1 HYCC2 ICAM3 IFNAR1 IFRD1 IL18R1 IL1R2 IQGAP1 IRAK3 IRS2 ITGAX IVNS1ABP JADE1 JPT1 KAT6A KCNE1 KCNJ15 KIAA0753 KIF1B KIF27 KLHL2 KLHL8 LCP1 LILRA1 LILRB2 LIPN LPCAT3 LRRFIP1 LRRK2 LY75-CD302 MACIR MAN1A1 MANSC1 MAP2K4 MAPK14 MCEMP1 MCTP2 MGAM MICU1 MKNK1 MLF2 MMP9 MOB3A MORN5 MOSPD2 MSRA MTARC1 MXD1 MYD88 MYH9 NABP1 NBN NCF2 NDEL1 NFIL3 NIBAN1 NLRC4 NOTCH2 NQO2 NRDC NSUN7 NT5C2 NUMB OS9 OSBPL8 P2RX1 P2RY13 PACSIN2 PADI2 PCNX1 PDK3 PDZD8 PFKFB2 PFKFB3 PGD PHF12 PJA2 PLAUR PLBD1 PLCG2 PLXDC2 PLXNC1 PPP1R12B PPP3CA PPP4R1 PPT1 PRDM11 PRKAR1A PRKDC PROK2 PTPN12 PTPN6 PTPRJ PTS PTTG2 PYGL QPCT QSOX1 RAB21 RAB31 RAF1 RALB RALGAPA2 RAP1A RAPGEF2 RBM47 RBM5 RBPJ RELL1 RESF1 RGS18 RHOA RIT1 RNF103-CHMP3 RNF144B RNF149 RNF24 RNPEP RP2 RPS6KA1 RPS6KA5 RTF2 RTN3 RUBCNL SEMA4A SERPINA1 SERPINB1 SIRPB1 SIRPD SLA SLC11A1 SLC15A4 SLC18B1 SLC2A14 SLC2A3 SLC37A3 SLC49A4 SLC9A8 SLC9D1 SLMAP SMAP2 SNX16 SNX27 SOS2 SPAG9 SPAST SPATA6 SPOPL SPTLC2 SRP54 SRPK1 ST3GAL4 ST6GALNAC3 STAM2 STAT5B STAT6 STEAP4 STXBP3 SULT1B1 SUPT20H SVIL TAGLN2 TBC1D14 TBK1 TBXAS1 TDP2 THOC5 TIAM2 TLE4 TLR8 TMCC3 TMEM45B TMX4 TNFRSF9 TNFSF14 TREM1 TREML2 TRIOBP TRIQK TRPM6 TXNDC12 UBA1 UBN1 UBR2 UBR5 UBXN2B VIM VMP1 VPS8 WAS WDFY3 XPO6 XRCC4 YIPF4 ZBTB7B ZEB1 ZFYVE16 ZNF106 ZNF281 ZNF33A ZNF33B ZNF587
